Source: Rummagene, which extracts columns of genes from supplementary tables. Genes are given as human symbols even where the study used another organism, and not in the table's order.

Genes (32): TBC1D17, AP2S1, PSMA3, TACO1, PFKFB2, NMD3, NEK9, AKT1, BLOC1S2, EIF3K, RPS19BP1, RFC2, EFHD2, FAU, YKT6, TMSB10, RBM4, PLD3, PTER, BDH2, NHERF1, ARMCX3, TPM3, IRF2BP2, GPX4, FKBP1A, AP1S1, PAIP1, PEX14, RAB5A, ALG2, PGAM5
Column: mmc1.xlsx-Sheet1-PG_Genes

Paper: PMC10918489
